Source: Rummagene, which extracts columns of genes from supplementary tables. Genes are given as human symbols even where the study used another organism, and not in the table's order.

Genes (6): PECAM1 PLPP1 IGFLR1 MARCO GDA CXCR2
Column: Table_5.xlsx-B_high_SCC_vs_low_SCC-Official_Symbol
Caption: in bMDMs challenged with ST12, and two significant DE genes in unchallenged controls ( **Supplementary Table 5**)  Click here for additional data file

Paper: PMC6681682
